Paper: PMC8351375
Source: Rummagene, which extracts columns of genes from supplementary tables. Genes are given as human symbols even where the study used another organism, and not in the table's order.

Column: v1.xml-Table_6-Gene_Symbol
Genes (8): CTSS, SERPING1, APEH, COL2A1, RTEL1, POLR2E, RAB6C, CRYAB
